Paper: PMC12560046
Source: Rummagene, which extracts columns of genes from supplementary tables. Genes are given as human symbols even where the study used another organism, and not in the table's order.

Column: CB-007-D5CB00268K-s002.xlsx-Summary-Unnamed_3
Genes (10): ARFIP1, CD99, CRLS1, FBXO38, GNAQ, GPR156, MGST1, POLE3, VKORC1, ZRANB2
